Source: Rummagene, which extracts columns of genes from supplementary tables. Genes are given as human symbols even where the study used another organism, and not in the table's order.

Genes (1850): IGLL1, DSC2, FAM111B, RIPOR2, TPX2, SYNRG, SERPINB9, TDO2, OSR2, PLEKHH2, TUBA1A, TMEM156, ALDH3A1, CLIC6, LHFPL6, ADAMTS4, ACTRT3, PTCH2, IRF4, SH2D1A, CSF2RA, AKNAD1, ARHGAP9, IL17A, PBXIP1, AOC1, C1QA, PASK, HLF, DDX60, RPLP1, INSR, TMPRSS11E, DAPK2, LYST, CTSW, GADD45B, HBB, CD24, FGFBP2, SHISA2, CREM, CXCL12, FNDC5, ZBTB32, MMP12, KIF21B, WDFY4, FPR3, TOX, PFKFB4, ITGAX, C21orf91, FURIN, GCSAM, SULT1C4, PCOLCE, CHD1, NOTCH4, CLIC3, SBSPON, SOX6, MME, GSDMC, LGALS7, ZNF568, MAP7D3, ELF3, GBP6, PALMD, CASS4, ZNF443, CSDE1, SFRP2, TRAF5, CMC2, CTSS, GPBAR1, MCOLN2, CD55, PCNX4, NACAD, PPP1R16B, CYTIP, WNT11, P2RY10, NEUROD2, COCH, INPP4B, ZEB1, PMCH, HDC, SPINK1, RRM2, GBP1, DMBT1, LIMCH1, DOK2, BGN, SYNPO2, NTNG1, TTR, CLDN18, TOGARAM2, RAI14, FYN, PRF1, PTGS1, PIWIL2, CORO6, GLUL, CFH, TNFSF14, ADCY5, IER5, FN1, GSTA1, PDE7A, KIF5C, PREX1, RNASE7, BANK1, SPRR2A, EPCAM, DERL3, VWF, RASA3, DPY19L2, RNF19A, PFKFB3, DUOXA2, MUC3A, ANKRD44, EGR3, IL36A, COMP, B3GNT6, PTGER4, NIBAN2, CCDC88A, FASLG, S100A2, CD1A, IRAK3, JAK3, VCAM1, HS3ST3B1, EPS8L1, TBX21, FILIP1L, KLK6, H4C16, SIRAL2, BIRC3, GPAT2, CRTAM, ADAT3, IL6, FDCSP, HRC, APOL1, B4GALT6, TIMP2, PLPP3, PLAAT5, OLFM4, EDNRB, HLA-DMB, ZNF365, PAX9, MMRN2, SPP1, MT1HL1, EPB41, ZNF439, CSF3R, SAT1, EOMES, TMEM233, DOCK10, MXD1, CD93, TNFRSF9, SPARC, CPM, SPIB, SPINDOC, NFKBID, WIPF1, TMPRSS11D, WFDC1, KIT, HSPD1, HSPE1, SPON2, CDC42EP3, COL4A2, MCRIP2, PIK3AP1, TASL, OMG, REC8, HSPB6, SERPINF1, CDKL2, COL9A3, TGFBR3, ZAP70, BEX1, PROCR, RFLNA, CD14, PCED1B, FTH1, TMIGD2, GARIN4, RGS18, PLA2G7, DNAH1, CAV1, TCEAL7, SFRP4, VMO1, GCNA, TMSB10, THBS4, C16orf54, RSKR, FABP5, RYR2, CCL5, H3C1, MARCO, TRIM22, HSPA5, FBN1, LAT, COXFA4L2, LGI4, CDYL2, XCL1, ATP1B1, N4BP2, AKAP5, MUC16, ICAM1, GPR174, LAMP3, RTN1, GREM2, SCARA5, WNT5A, LIPF, ADH1B, ADGRF1, LST1, SLK, PBLD, FANK1, NRAS, FER, RGL4, C3orf18, PRKCQ, TAGLN, ALOX5AP, ANPEP, LMNB1, SKAP1, SP110, ZDHHC11B, IRF8, LRAT, ZNF683, PCP4, PCDH9, SLF1, USP9Y, SYNE2, SLC40A1, ZIK1, CDH11, ADRA2A, BAZ1A, LTB, DCLK2, C7, MAST4, ZNF169, MT1A, CMYA5, SAA1, TRAF3IP3, CPA3, LEO1, DIO2, PITX1, CD96, CYP2C9, EPB41L2, CYFIP2, FGF7, RCSD1, CEP120, GNGT2, CALB2, CEACAM5, RRAD, CD53, PLXNA4, HLA-DPA1, IKZF1, ZXDA, CD300E, PLAC8, CCL26, GPR82, GNG2, PRSS27, MGAT4A, SMIM24, COL21A1, IKZF2, DGKG, REP15, MLXIPL, IGSF10, UACA, ATP4A, ID4, VPS13C, PCBP3, C1S, HLA-DRB5, THBS2, AFAP1L1, LY9, ANGPT2, SYTL5, PLCH2, C2orf92, TPH1, TXNIP, TMEM81, ABI3BP, NR4A1, BMP5, FMO3, FABP4, PADI2, SYTL3, HIGD1B, SUSD5, GPR55, IL33, CTSE, PCSK1, TNF, UBD, HSPA6, HMMR, NKAPL, STAP1, BCL2A1, SYNE1, DUSP6, ZNF549, PPIF, TAGAP, CFAP91, CRYAB, TIGIT, KIAA0825, IPCEF1, CEP152, MMP9, SHISA3, KCNJ15, WIPF3, PLAC9, SPRR1A, KLRC3, ANK2, MSR1, AGR2, TMPRSS11B, EDN1, G0S2, COL7A1, PCLAF, FAM78A, RASGRP2, CFAP210, LGALS2, TENM3, APOBEC3H, RTL5, RAMP3, ADAMTS1, NCCRP1, TMEM71, FILIP1, PDE1C, CHRDL1, SHANK3, SHF, SSR4, APBB1IP, TMEM38A, PLCXD2, MYH3, CLSPN, GIMAP6, SMAD7, CD200R1, CYSRT1, CENPF, CXCL1, SPIRE2, HERPUD1, ALPK2, AIF1L, HOPX, TSPAN32, KRAS, SESN3, POU2F3, PLCL1, IRAG1, PLEK, KPRP, SERPINA5, COL18A1, EGFLAM, CEACAM21, PILRA, CLDN10, GATA2, TFF1, PIP4K2A, S100P, PRSS1, PABPC1, HEPACAM2, PLAT, C3AR1, ISG20, SOD2, LRCH4, TLL1, ACKR1, RORA, CAPN8, TMEM35A, PROCA1, CEP290, POU2F2, RGS1, IGLL5, HLA-DMA, CTSC, H2BC9, HSP90B1, NRK, LRRC34, SPINK5, NR2F2, ASPM, THEMIS, MUC4, GCNT4, SAMD3, ATL1, H4C3, LMO7, RND3, IL2RG, IL33R, HCAR2, GREM1, POSTN, ZNF101, MS4A7, RGS9, IL1RAPL1, MGP, ARL4C, ZNF614, C16orf89, ANGPT1, DOCK2, SPDYA, IFITM1, RHOBTB3, CR2, GAL, CD36, KRT78, THSD7A, CLCA4, CD226, CHST10, SOX21, GAS1, ITGBL1, MEFV, SLITRK4, LGMN, ADAM12, CLEC2D, RAB3B, RBBP8, ANGPTL7, SIRPB1, GSAP, GSTP1, PRSS2, SPATA24, RGS13, IKZF3, CD86, MSMB, CEMIP2, BPIFB1, KLRG1, SYP, CST3, SCX, ITK, ITIH5, TREM1, COL4A5, SCARF1, TACSTD2, UBASH3A, COL4A1, CARD11, THY1, SARDH, KLRB1, NR3C1, PRH1, TRIM31, TDRD10, SAMD9L, FAM124A, WAS, CAMKK1, PTTG2, C1QC, NIBAN1, SNX10, TNNT3, GPR65, ETS2, ZBTB16, HILPDA, VNN1, GALNT6, SLAMF1, CFB, IL24, ENPEP, TBCD, CD83, FGL2, MCAM, IL6R, MYO1F, C2CD4B, GBP2, CYSTM1, ACSL4, ADIRF, APCDD1, FBLN5, S100A14, TCIM, PAG1, NSMCE2, SPACDR, PTPRE, EDIL3, TM4SF1, GPR132, CFHR1, ABCB1, LYRM9, GJA4, CALML5, FHL5, DGKE, SYCP3, SCGB3A1, AMER1, AGT, SLFN5, CDKN1C, DUOX2, WDR25, DGKH, ZBTB1, NIPSNAP3B, RASL11A, FRAT1, TRABD2A, SQLE, LDLRAD4, CD74, IL21R, GPRIN3, MMP7, LIPC, CNOT6L, DNAJA1, S100A12, ITPR2, DRC2, AUTS2, NEK9, CXCL8, LRG1, COL17A1, FAM184A, HAPLN1, PRKCH, MZB1, COL6A5, GLIPR1, KLRF1, ST8SIA4, EMB, KRT23, GZMK, GKN1, ABL2, PRR5L, SMCHD1, TCEAL2, GPR15LG, GOLM1, PABIR3, NKX3-1, GFI1B, WDR90, THBS1, TRAF1, NSMCE3, JUN, CYBB, JMY, NUPR1, LEF1, IL10, KLF9, GIMAP5, TCF4, H1-5, ASPN, CLEC5A, TMEM198, ARL14, PRRX1, GHRL, LCP1, MYEF2, CASQ2, APOD, ANKS1B, MMP25, ALKAL2, ANKRD37, SERPINH1, BCL11A, PARVG, CAVIN2, SPINK7, SPRR2B, TNFRSF11B, SCUBE1, NEFM, TSPAN7, MAMDC2, LEPR, C11orf96, STC2, PEG10, AKAP12, MFAP5, VNN2, CEP112, SPATA2L, HYAL2, KRT13, BEST1, DNAAF1, IL26, CCL3, BATF, CCR4, FXYD2, PI15, ZNF410, TXK, DSG3, PLA1A, DIPK1B, MYBL1, WIF1, CCDC136, MT-ATP6, PAPPA, CD177, NRIP2, TNFRSF1B, EREG, PTGS2, COL6A1, TNFSF13B, STMN1, RERGL, ISG15, SYNPO2L, NBEA, GUCY1A1, CSF3, FCN1, PLAUR, DNASE1L3, JCHAIN, CCN1, DNAJA4, LTBP4, NCR3, SPRR2D, RASD1, SCN7A, ZNF804A, GLA, CERKL, CCDC141, FOSB, MIEN1, IL18, H2AC15, RESF1, GPR18, SLC14A1, SLC4A7, OLFML2A, S1PR4, DKK2, ADORA3, OMD, NEFL, IFIT2, PCDHGA6, SEMA4D, B2M, ATF3, CHN1, SP140, IFIT3, RTKN2, ABCD1, ARRDC2, PHGR1, MED12L, DTHD1, KCNAB3, HMGCLL1, MINDY1, STK17A, SERPINB3, CSF2, TIMP1, COL1A2, SP4, HSPA1B, MALT1, BACH2, GPM6B, CP, GCOM1, ECM2, NRXN3, DPP4, PRG4, P2RX5, CCL18, STAT1, SCG3, CLSTN2, TMPRSS2, MT1M, TSPOAP1, FGR, PYGM, SKP2, MS4A6A, PRKCB, IGFBP4, EPSTI1, ABCC9, KLHL3, PDE3B, GNLY, RASGRP4, SLC29A3, IFIT1, P2RY14, SALL2, HLA-DQA1, PIK3CD, XAF1, SLA2, HNF4A, TPSD1, C1QB, RNASE1, KRT7, IGFBP2, GCSAML, CSTA, LILRB4, DHRS2, RIPOR3, CD163, RAB9B, CXCL3, ANKRD23, YJEFN3, DSP, RCAN1, IFITM10, KRT15, PROK2, ADRB2, STK10, FFAR2, BEX2, PDE4D, NME8, ADGRE2, CILP, ADGRL3, DOCK8, TPM1, MKI67, ID3, RHOH, HLA-DRA, MS4A1, SUMO4, COL13A1, ESAM, TGM3, PATL2, COL10A1, CDH5, OLFML3, IQCN, GNG11, ARLN, ZNF668, KRT6B, GZMB, CEP128, TANK, IGFBP5, ADAMDEC1, ZC3HAV1, RARRES1, ABCA10, HBA1, NEFH, PRDM8, ERO1A, RGPD8, LRRC37A3, TRAT1, H4C1, MYO7A, RSPO3, ARMH1, COXFA4L3, KYNU, HPGD, LPL, DHRS9, ZBED2, YPEL1, USP27X, BTLA, IL7R, PLXDC2, ZNF699, ATP1B3, ELN, MAPDA, DKK1, LAMA4, IL27RA, PCSK1N, GRPEL2, FLT1, TNFSF4, NCKAP1L, CNFN, FTL, ZNF165, EDA, CTSH, SERPINB13, PTGDR, CXCR4, CRIM1, CLNK, ANXA1, ARHGAP29, IFITM3, CD79B, HMGB2, RASGRP1, USP44, SLC5A3, CD8B, RASL11B, LILRB2, CLDN3, IFI44L, ICOS, MMP19, IRAG2, ZNF79, ANGPTL6, MFAP4, SIRT3, ZNF583, EVI2A, RIC3, COL6A3, KIR2DL4, CARD16, REV3L, CD8A, KRT8, EPAS1, S100A9, ITGA10, DDHD1, FBLN2, LAIR2, ACADL, RGS4, GPRASP1, UPK1A, CD200, CTSL, MATK, CD300LF, NFKBIZ, FLG, GJB2, OXTR, TRIB1, MT1B, TSPAN1, RAMP2, AOAH, GBP5, LGALS3, FOXP3, ACSL6, PPP1R3B, DENND4A, RADX, RASSF6, TRPV1, MUC17, CCDC8, ZNF280B, NLRC3, C1QTNF7, POU5F2, PRSS22, TSPAN2, PTTG1, MT1G, SOSTDC1, PPL, SCG2, COL3A1, TNFSF9, AGR3, DST, CABP4, TAS2R14, MIS18BP1, TENT5C, ZNF682, WDR35, BAG3, ADGRG3, GADD45G, LILRA5, ELOVL4, CCL13, COX4I2, WFDC2, LIFR, ADGRF5, GCHFR, TNFSF8, DPEP2, RHOB, ZNF660, MUC21, SLC11A1, CCDC180, FST, MYH11, SLC26A9, ZNF14, C5AR1, KCNE2, TNFRSF13C, RASSF4, HCST, HBEGF, CALCRL, HSPA1A, COL12A1, HLA-DQA2, TNFAIP8, ANK1, SPRY1, EVL, CPVL, CEMIP, SLC2A14, ZMYND8, NR4A2, ADM, MAP1B, CRABP1, CHRM3, NES, TCN1, XRCC3, EMCN, GUCY1A2, ID1, IVL, PPP4R4, RHEBL1, CST7, CUBN, TFPI, ZNF737, RGS2, HSPA1L, ACKR3, LAG3, CCL4L2, C4BPA, ZDBF2, SAMD9, A2M, NIN, PI3, FGD3, STK33, SLCO2B1, PIGH, GAPT, PTPN22, PLXDC1, MT-ND4, PDK4, CELF2, C3, CXCL6, TNFAIP2, HSPB8, UTRN, SNX20, RARRES2, MT-ND2, CXCR2, CCL11, ZNF26, CLDN5, IGFBP6, JAKMIP2, DYNLT5, SERPING1, CXCL11, ID2, PAK3, APOBR, CD3G, MUC5AC, PSAP, PRKX, SLC6A14, NFKB1, CD244, SERPINE1, LZTR1, AIF1, SPRR3, ELANE, C1R, ISLR, CCDC80, CDC25A, ENPP6, OR2I1, SNAI3, HBD, CTLA4, XCL2, CXCL5, CXCR6, MAF, ATP8B4, HBA2, TNFRSF18, TBC1D4, ARID4A, ZFP82, SLPI, C1QTNF3, DENND2C, FCRL3, HERC5, FGB, HGF, HLA-DPB1, IL18RAP, PRDM1, DNAJB1, PIK3R5, ST6GALNAC6, TYW1B, TRIM63, KIF14, DSE, NIBAN3, IL12RB2, FMNL1, MUC12, MT1H, LRRN3, CRACR2A, CD22, AVPR1A, CD1E, GFPT2, CNKSR3, GATA3, SPTBN5, AKR1B10, TRPM2, NTRK3, TTC9, FAP, SPNS3, CCL22, TGM1, CXCL9, ZFAND4, JAML, CFD, IL2RB, FLT3, PRKD1, ZNF483, NHERF2, IL4I1, MAL, SPRR2E, CSF1, MT-CO1, CCL23, AQP9, CSTB, STAG3, TPSAB1, PTPN13, KIF27, SCGB2A1, PSTPIP1, INSIG1, CEACAM6, ADAMTS6, RHOJ, PCDHGA5, CEACAM7, CYP1B1, FAM13C, COLEC12, ADAMTS5, UBE2C, IL10RA, GPR155, AQP1, OXNAD1, ITM2A, RGS22, GBP4, PUM3, KLK13, LUM, CMA1, TSPAN8, RGS5, KLRC1, LIF, BICDL1, PLCB4, SLC4A1, CLU, RNF125, MEF2C, SPATA22, TPRG1, ZFAT, CST1, SIX1, OSM, H1-3, GSN, DDR2, FSIP1, ADGRE5, PDGFRA, CYP26B1, TFF3, LCN2, TNFAIP6, NCR1, FRMD4B, PID1, MAFB, MYO5A, ENAM, STRA6, DUSP5, CD33, ANGPTL1, TEK, SELL, TCF21, GPC3, ITGA8, LY6D, TRPA1, SLC16A13, STC1, ANKRD26, PODXL, CACNB1, CCL20, MAP9, SERPINE2, RTL10, TM4SF4, HCLS1, LTA, TPPP3, NAP1L2, TNFRSF13B, ALDOB, LTC4S, CLEC7A, CASP5, PDE1B, IL1R2, RBPMS2, IL11, SIGLEC8, MT-CO2, IL36RN, MUCL3, MDK, IGSF1, TMC6, IGFBP3, MNDA, PLCB2, MYRIP, CYB5D2, UHRF2, NFKBIA, TOE1, SULF1, NPNT, S100A4, H2BC26, CENPE, TMEM217, PKIB, EGFL6, EBI3, CD28, H1-2, PRDM11, LY86, CXCL13, SORL1, FCGBP, LYSMD1, STK4, SDS, OASL, KRT17, LAMC2, MMP2, CLEC1A, SFN, CXCR5, ZNF829, FCRL6, PENK, ZNF385D, PARP15, GALNT15, FDXACB1, IGF1, MS4A2, ADGRB3, PLA2G4C, CPA5, BCL2, S100A7, BCAS4, IL1A, PGC, WNT10B, MAMLD1, MT-ATP8, LBH, CA5B, FCGR3B, CYP4B1, FBLN7, IL2RA, LAIR1, CCDC17, MAP10, ZNF302, CD69, TVP23A, CYP3A5, USP51, SRGN, MCEMP1, TESPA1, LAMB1, LRRC17, ADGRL4, SATB1, MS4A4A, ANGPTL4, GPR37, CHI3L1, AKNA, LYPD3, SIRPG, GIMAP8, PLAU, CLECL1, PLEKHG7, IER3, ZNF184, DNAJB4, COL1A1, AFF3, OLR1, PPM1N, CCN5, ARHGAP15, FOLR2, ADAMTS8, SERPINB4, ADAMTS9, ZEB2, LAMB3, CCL8, DIRAS3, CCDC184, ENPP1, MYH10, DCN, MUC1, GRIK1, IFI27, CCL4, EFEMP1, LAYN, EDN2, RPS6, CLEC12A, TAOK1, CR1, ADAM28, ALPL, SULT1C2, PTPRB, MYLK, GPR183, SLURP1, SERPINB2, ABCA9, SYNM, LAX1, CD19, NEXN, TFPI2, REG1A, CCR7, ZC3H6, DIPK2B, DMD, ADRA2B, TNC, GZF1, TMC8, CLEC2B, CTSD, H2AC16, SLC4A10, NABP1, MT-CO3, BTNL9, CCL19, TMC5, CCR6, SGK1, SGTB, CA2, KCNQ3, KCNE4, AEBP1, SIDT1, HTRA3, SYTL2, KRT19, HMGCS1, UTS2, LYVE1, NRGN, FBLN1, GIMAP7, VWA5A, TCEANC, LYZ, STEAP4, KIF3C, MYOC, KRTAP3-2, PLEKHA4, RPAP2, ERG, GZMM, ANXA10, MRC1, PREX2, DAPL1, NKG7, CCR5, CRISPLD1, INHBA, MUC5B, FGD1, PPDPF, ZFAND2A, GFI1, RHEX, PPP2R2B, PLVAP, ZNF470, SPRR1B, SH2D1B, RORB, FCER1G, STAT4, FUCA1, ARAP2, TOP2A, KLK12, APOBEC3G, NPR3, MPEG1, FLRT3, SHISAL2A, UCP2, DUSP10, CCDC163, AREG, MMP1, IL13, LONRF3, INPP5D, KRT14, IFI30, BLK, MORN3, HSPH1, LEPROTL1, LGALS1, CD34, TNIP3, EML6, CTSB, CD72, CALD1, CAMK4, CMKLR1, PHACTR1, HSPB1, ERP27, SERPINB1, ABCA8, KCNB1, IFI6, FAM167A, TSPYL2, ACHE, S1PR5, SSPN, LMNA, KLRD1, REL, HLA-DQB2, MT-ND3, REM1, TNFAIP3, PAX5, AZGP1, ZNF571, ZFP36L2, HAS1, CCDC102B, IL17F, ACE2, BPGM, RUBCNL, CYSLTR2, ZNF107, CCL28, RBM14-RBM4, PRSS23, SCRG1, IHO1, NRXN1, SFRP1, LCK, CX3CR1, FGF9, STAB1, TNFRSF4, HHIP, MT1F, DPT, CH25H, ACTA2, SLIT3, KRT18, CD101, ARHGAP30, FMO2, NR2F1, GDF15, COL5A1, MUC6, PTPRU, TNFRSF25, H1-1, PGGHG, ADH4, SLC1A7, ZNF517, UBXN10, ZNF570, KRT5, TSLP, TLR4, POMT2, CTSG, FOS, THBD, PPP1R14A, COL8A1, TMEM40, MPIG6B, RFLNB, PCOLCE2, ARHGEF6, ST3GAL5, NPPC, CD79A, ZNF783, BCL11B, VPREB3, DES, PARD6A, CST2, ZNF597, ST8SIA6, RSAD2, ANXA13, CYTL1, AQP3, COL11A1, SOX4, ADAMTS17, GKN2, ABCC10, C1orf162, PLIN2, SLC26A2, CDH19, CALML3, DSTN, CNTRL, PROX1, ARHGAP4, CXCL10, TLR8, PALLD, LMOD1, PLCE1, CXCR3, GIPR, TIMP3, SLC18A2, NFAM1, ACTG2, HSPG2, IGSF6, IGF2, CCR2, MT1X, CD247, RAB3A, CARMIL2, JHY, FCMR, EMILIN2, CXCL14, AOX1, RPS18, MT-ND5, CD70, VIM, ADAMTSL2, KLRC2, GZMA, TBC1D10C, SCGB1A1, MSL2, FGF1, SDC2, CARD9, EGFL7, ECM1, PADI1, SLC2A3, SLFN12L, KLK7, PDE4B, TLR2, FXYD7, NELL2, MLPH, APBA2, AHNAK2, MEDAG, ONECUT2, ITGA7, TMEFF2, BMX, ZNF80, CCL21, CCR8, HPGDS, FCRL2, TYROBP, CAND2, PYHIN1, SEMA3C, MX2, SRGAP3, CHI3L2, CTHRC1, APOBEC3A, RAB3C, NTS, S1PR1, VCAN, HMOX1, SYT1, A2ML1, RILPL2, PTX3, HLA-DQB1, LRRC69, ROBO4, KRT24, FNBP1, ZNF540, FGFBP1, MYL9, SBSN, TTYH2, ITGAL, IFNG, SPN, CEP126, KRT16, ZNF282, IL1B, CD2, GEM, SPARCL1, ITGA1, PLCXD3, B3GALT2, CTSV, WNK3, CCL2, PKD1L2, IL1RN, FER1L6, DEPP1, PDCD1, ADPRH, SEMA6D, ZNF831, RNF168, COL15A1, HEY1, SRPX, MYOCD, DNAJC15, SLC12A2, FAM177B, ACSL1, PECAM1, NREP, SLC17A7, BASP1, SAA2, CCRL2, PCK1, LGALS4, PCDH17, C6orf132, ENG, CXCL2, TPM2, IL23A, NRP1, ADRB1, LAMA3, SPINK2, SCML4, ERMN, GZMH, TMEM86B, KLRK1, LCE3D, TXN, AADACL2, S100A6, ENDOV, DZIP3, ACAP1, NEIL1, MMP11, SMOC2, SPINK4, HRH2, SELENOP, RBM44, NFATC2, CDKN1B, USHBP1, CPE, CHD7, NCOA7, FGFR2, RSPO2, CMPK2, LETM2, CLDN4, PRELP, ATAD5, PODN, IL23R, SLC16A10, ECRG4, PBX4, PI16, CRNN, LAMA2, CRISP3, CTSZ, IGFBP7, BCL6B, CD40LG, ADCYAP1, TCF7, COL14A1, HLA-DRB1, HELB, CD5, ZFP28, GRAP2, PIGR, PRKACB, MUC22, RGS16, DNAJC12, ARHGAP18, RASGEF1B, TTC39C, HELLS, GJC1, TGFBI, KLK10, SERPINI1, CGAS, ABCA6, PDZRN4, ELAPOR1, RPGR, CAVIN1, DEFB1, SIGLEC1, EFCAB5, TTN, GPR171, CDHR3, PTHLH, ABCD2, SCG5
Column: 41416_2025_3080_MOESM8_ESM.xlsx-Supplementary_Data_1-Unnamed_7

Genes (90): MMP2, UGCG, SERPINF1, F2R, SRPX, MFAP4, TIMP3, IGFBP7, RSPO3, COL4A1, ITGBL1, GPNMB, TCF21, DPT, FBLN1, CCDC80, OMD, MT-ND4, C11orf96, GAPDH, AREG, COL14A1, CXCL14, SFRP2, CPXM1, PTMA, IFITM1, CLU, FBN1, MT-ND3, LRRC17, CFD, LUM, PHLDA1, MAPKAP1, PLAU, COL1A1, GSN, TRPA1, F3, COL3A1, AGT, PI16, CXCL12, TM4SF1, CILP, CXCL1, IGF1, TGFBI, FGF7, C7, SELENOP, COL1A2, IGFBP3, B2M, MT2A, COL10A1, MFAP5, S100A4, FN1, ADH1B, ANGPTL1, DIO2, TNS3, CXCL8, MMP1, ELN, DCN, S100A6, MT-ATP6, TMSB10, SPARC, PSAP, PLAT, IGFBP4, C1QTNF3, MGP, MT-CO2, CST3, CTSC, AKR1C1, PAM, ADAM33, TYMP, INHBA, PXDN, ETS2, SPARCL1, OGN, ITGA2
Column: 41416_2025_3080_MOESM8_ESM.xlsx-Supplementary_Data_2-Treated_versus_Untreated_CAF_MAST_DEA

Genes (179): PBX1, CST3, PTMA, EDNRB, ARPC5L, TPM4, PFN1, NRG1, COL7A1, LHFPL6, GSN, COL1A1, ITGBL1, CXCL1, C11orf96, MFAP5, TPPP3, TM4SF1, ANGPTL1, COL10A1, LUM, MT2A, NAP1L1, TXNIP, TAGLN, SCN7A, ISG15, PMP22, CDC50A, PRDM1, HIF1A, COL4A1, OSR2, TGFBI, TCIM, KLHL5, PRSS23, TIMP3, IFITM3, PI16, NFIA, CD9, SPARCL1, LOXL2, ANXA2, MT-CO2, ETS2, AGT, SRPX, CTSC, CXCL2, SAT1, BAZ1A, LAMB1, TMEM158, S100A4, FBN1, TCF21, PTCH1, CCDC80, IL1R1, INHBA, PLAUR, MT-ND2, STIP1, HLA-G, TOP1, CALD1, PIEZO2, PTPRE, MFAP4, CMIP, HGF, ARL6IP5, S100A6, MMP1, F3, CDH11, ELN, DCLK1, CALU, TYMP, CILP, IFITM1, LRRFIP1, DCN, COL1A2, CFD, CARD16, SPARC, PHLDA2, ITGB1, MT-CO1, OGN, MGP, PLAT, ADH1B, FGF7, PLAU, HLA-B, PLAC9, F2RL2, CXCL14, PRELP, SFRP4, SELENOP, PXDN, DDX21, SOD2, LRRC17, MT-ND6, FBLN1, PDPN, IL7R, YWHAB, RAI14, TPM3, MT-ATP8, MT-ND3, IGF1, NFIB, MME, TPM2, C1QTNF3, GPNMB, RRBP1, CXCL12, TRPA1, NME1, PPIA, VEGFA, ANXA1, ALDH1A1, MT-ND4L, PDGFRL, ITGA2, THBS4, AREG, PIK3R1, MT-ND4, CXCL8, TNS3, C7, COL4A2, CXCL6, PSAP, GAPDH, TMSB10, CLU, OMD, POSTN, TNFAIP3, VMP1, MT-ATP6, TGFBR3, SOD3, TIMP1, NRP2, PHLDA1, PCOLCE2, S100A10, TRIB1, CHRDL1, DPT, DLL1, FHL1, WNT5A, COL6A3, PAPPA, MIF, ACTN1, SFRP2, SERPINF1, COL14A1, F2R, B2M, IGFBP6, FILIP1L, IGFBP3
Column: 41416_2025_3080_MOESM8_ESM.xlsx-Supplementary_Data_2-Chemo-treated_versus_Untreated_CAF_MAST_DEA

Genes (151): ADH1B, MT-ND2, GOLM1, AKR1C1, TCF21, PLPP3, CHRDL2, SELENOP, SFRP1, NNMT, ATP5F1E, ITGB1, PPIC, PXDN, MGP, MT-ND3, OLFML3, ACTG1, FGF7, INHBA, FBN1, CITED2, APLP2, ADAMTS1, GEM, CDKN1A, HLA-C, ABCC9, MEIS1, MFAP4, FSTL1, PMP22, ABI3BP, MYH10, PPIA, TMT1A, COL3A1, CD63, CLU, PDGFRA, PTMA, LUM, LGALS1, DDIT3, IGFBP7, IFITM1, CRTAP, DCN, PLTP, CXCL8, MT-ND4, SERPINF1, FILIP1L, COL4A1, SEMA3B, MDK, ADM, PSAP, IL7R, CD99, MT-ND4L, DCLK1, MMP2, RSPO3, DAB2, IER2, BRD2, PTGDS, RBBP6, HEXIM1, ELN, IL6ST, THBS1, ITGBL1, PALLD, PLAC9, OSR2, FTL, GAS6, BNC2, MT-ATP6, GPNMB, CXCL12, RSRP1, SCARB2, HLA-E, TM4SF1, SRSF3, C1orf21, DIO2, COL14A1, ADAM33, MT-CO2, TOMM7, MFAP5, SPON1, C1QTNF3, FBLN1, SRSF5, THBS2, CFD, SULF1, DPT, NPC2, PHLDA1, DDR2, SLC16A7, ATF4, ANXA1, SRPX, OMD, IGF1, ABHD5, IGFBP4, MAF, PLK2, SPART, POSTN, CST3, SVEP1, TPT1, CCDC80, TGFBI, SAP18, CPXM1, CTSK, S100A4, FKBP5, GREM1, QSOX1, COPZ2, TCEAL7, F2R, C11orf96, WNT5A, IFI16, COL1A1, TCEAL4, F3, THY1, COL10A1, OGN, PLAU, MT2A, CXCL14, COL1A2, FBLN2, SFRP2, MEDAG, SPARC, GAPDH
Column: 41416_2025_3080_MOESM8_ESM.xlsx-Supplementary_Data_2-CRT-treated_versus_Untreated_CAF_MAST_DEA

Genes (312): ETS2, CNBP, RHOA, HNRNPU, PRSS23, MT-CO1, CFH, IFRD1, ZFAND2A, TENT5A, TFPI, YBX1, PI16, TMEM176B, SNX10, ING1, COL6A3, COL1A2, CTSK, TMA7, RBM25, SRSF2, DNAJB4, DHX29, BTG1, SULF2, SRSF7, RB1CC1, JADE1, RSPO3, PHLDA1, ROCK2, RGS16, SOD3, RBM8A, C3, TCEAL7, HIF1A, VDAC1, PPFIBP1, STAT3, BAG3, RBBP7, MRC2, CD99, MAP3K20, CCNL1, LPP, SRGAP1, SAT1, S100A4, THY1, CANX, IGFBP5, PPIB, ELN, CDKN1A, SPON1, CHORDC1, POSTN, SLC25A5, AMD1, DDX21, CPXM1, TMEM263, PSMB3, CAVIN1, HP1BP3, MT-ND5, PTGDS, IGFBP6, SOD2, DNAJB1, ACBD3, ATP2A2, DNAJA1, RAN, NPC2, TSPO, SFPQ, LGALS3, C11orf58, ELOC, MT-ND3, VMP1, ARF4, TUBA1A, APOE, DDX46, CYB5R3, DLL1, TPPP3, CCDC80, TMT1A, TMSB10, CHD9, KDSR, IGFBP7, CALM2, DDX24, MT-ND4L, RSRP1, COX8A, NEU1, EIF4A3, NOP56, ANXA2, ADM, NASP, FNDC3B, MAGED1, PTN, IL1R1, CEBPD, MT2A, SSR4, ATP5MG, DDIT3, TUT7, RBM39, ABHD5, CD9, SPTSSA, ARL6IP5, IER5, ZFP36L2, AZI2, CD55, COL3A1, LRRFIP1, ATP1B3, TCEAL9, ADD3, DNAJC3, ROMO1, PRPF40A, JUNB, SCARB2, FKBP14, NFIC, S100A10, TOP1, EGR1, PCBP1, SSR1, ANXA1, DDX5, GDF15, MORF4L2, MMP14, SFRP4, CRISPLD2, COL5A2, TOB1, ADAMTS1, TPM3, NIPBL, EID1, GOLGA4, DDX17, BEX3, MFAP4, CALU, A2M, SELENOS, CLTA, ARGLU1, THBS4, SRSF3, RBM5, SREK1, HM13, PRNP, EIF3A, IER2, THBS1, TSPYL2, SSR3, PRDM2, NOLC1, TUBA1B, COL12A1, DCN, SSPN, ACSL4, NNMT, CST3, SERBP1, RBMX, LAMB1, FBXO32, TIMP3, TXNIP, PCOLCE, HNRNPH1, ITM2B, FOSB, ILF2, LUM, HIPK2, DNAJC15, XAF1, LAMA2, IFITM2, RAI14, MRPL52, TNFAIP3, PMP22, MT-ND1, PDGFRA, MGP, PIK3R1, PDPN, ACIN1, HILPDA, ATF3, SPTBN1, TCP1, YTHDC1, TIAL1, CHD2, MYLK, GOLIM4, SF3B1, ACTR3, LHFPL6, PCBP2, NID1, EFEMP2, LSAMP, KAT6A, PLK2, HTRA1, ANKRD10, GSN, SCN7A, DCBLD1, CLMP, TPT1, COL4A1, CTSB, KTN1, DDIT4, EEF1A1, JMJD6, MDK, ACTB, GPX8, MORF4L1, TPM4, RAC1, IFI16, ZFP36L1, QSER1, EIF4G2, HEXIM1, TRA2B, ZBTB11, PAPPA, LTBP4, NR4A1, SERPING1, DUSP1, SPARCL1, VIM, NOP58, TMSB4X, PLEKHA5, CTHRC1, THBS2, LRIG3, ERRFI1, STAT2, XRN2, DPT, PLAT, NFKBIZ, TMEM165, ARID5B, GPX4, PTMA, TAF1D, COL6A2, EIF5, GREM1, PPP1R15A, RSRC2, C12orf57, SEC63, BTG3, P4HB, PLIN2, TMEM176A, CBX3, BRD2, RRBP1, LUC7L, CMIP, BICC1, ATP5F1E, C11orf96, DDX18, SERPINH1, ABCF1, IFITM3, SLTM, TIMP2, MYSM1, RBBP6, IER3, ATP5ME, MT-ATP8
Column: 41416_2025_3080_MOESM8_ESM.xlsx-Supplementary_Data_2-CRT-treated_versus_Chemo-treated_CAF_MAST_DEA

Genes (409): IFITM3, GAPDH, WLS, CTHRC1, ABLIM1, CDH11, MFAP5, MT-ATP8, CLU, TAGLN, MYL9, TUBA1B, CALM2, F2R, CCNI, MT-ND4L, THY1, SAT1, ADIRF, SMOC2, MMP14, HGF, TIMP1, MYL6, COL5A2, PALLD, DDX5, HLA-C, FOSB, MGP, PI16, COL4A1, CCNL1, ICAM1, OMD, IGFBP4, ADAMTS1, SELENOP, TRPA1, ABCA8, TMEM176B, CXCL14, MT1G, NAP1L1, USP53, MAPKAP1, WNT5A, PLK2, INHBA, JUNB, GPX3, ADD3, MYLK, TNFAIP6, NR4A1, CFL1, SERPINH1, MT-ND3, NPC2, GADD45A, PLTP, SCARA5, IGFBP3, MFAP4, BTG2, PPIB, NID1, DKK3, AMD1, CST3, PDPN, EIF4A3, ANTXR1, APOE, DNAJB11, PDGFRA, CXCL8, RACK1, GSN, SCN7A, SLPI, SPARC, ANXA1, YWHAB, PRSS23, TIMP3, CAV1, KLF6, THBS2, IRF1, SH3BGRL3, PIK3R1, CPXM1, CDKN1C, RRBP1, LAMA2, ZEB1, RAB31, UBB, TPM2, IGFBP6, CAVIN1, MGST1, JUND, ARPC2, LIMA1, MT-CO3, CILP, CPED1, UBC, TIPARP, CDKN1A, TUBA1A, LAMB1, TCF4, C1S, S100A11, SKIL, TXNIP, ABCA9, COL8A1, CHD1, COL1A1, MAFF, ITGB1, ACSL4, AKAP12, COL3A1, ID1, SDCBP, CKLF, NUCLEOLIN, SERPINE1, AGT, NNMT, PFN1, FBLN2, HLA-B, HEXIM1, CD63, TPM1, POLR3G, RARRES2, VCAN, IGFBP5, IL32, EDIL3, C11orf96, NAMPT, RBBP6, RTN4, GALNT15, ZFP36, RHOA, SOD2, ITM2B, MT-ND5, TNFAIP3, TCIM, AOX1, LDHA, UAP1, C1R, COL4A2, DYNLL1, RHOB, EFEMP1, DUSP1, SFRP1, FBN1, SULF1, CHRDL1, DDX21, CCL21, STEAP1, SPTBN1, IL6, RGS2, ITGBL1, PDK4, FILIP1L, VIM, LAMA4, ATP1A1, GJA1, MT-CO2, EDNRB, MT-ND1, C7, SOCS3, MT-ND2, PXDN, GOLGB1, PTGS2, JUN, MMP2, PLPP1, IGF1, CD99, SPARCL1, TMSB10, PDIA6, CD74, ASPN, PROCR, TTC3, GLUL, DPT, S100A6, ELN, PPP1R15A, KLF4, TSC22D1, RAI14, COL14A1, C3, RSPO3, FSTL1, VCL, SELENOM, PLIN2, SAMHD1, PLAT, ARL6IP5, TPM4, ADH1B, DIO2, MDK, HIF1A, S100A4, SPATS2L, TGFBR3, COL12A1, REXO2, NFIA, IGFBP7, IFITM2, LGALS1, ATF3, RND3, REV3L, ID3, THBS1, PCOLCE2, ANXA11, TCF12, STEAP2, MEDAG, PMP22, ELOC, PRELP, SLC38A2, KLF9, PABPC1, CTSC, MT1X, PFDN5, TPT1, PTN, SOX4, TGFBI, GEM, FTL, SFRP2, HNRNPA2B1, ATP6V0E1, NR2F1, CXCL1, TCEAL9, PNRC1, LUM, DEPP1, F3, FKBP5, SERPINE2, FTH1, COL1A2, SERPINF1, DNAJA1, PID1, IER3, SVEP1, PSMA7, SSR4, CALU, TCF21, SEMA3C, SDC2, CFD, CFH, DNAJB1, CTSK, MT1A, COL6A1, ANKRD10, BGN, CCDC80, DST, MT-CYB, OGN, COXFA4, MT-ATP6, LAMC1, ERRFI1, TM4SF1, ARID5B, CP, GREM1, ABCA6, DDX51, MT-CO1, CXCL12, COL6A2, MMP21, PDIA3, GSTP1, CXCL2, RHOBTB3, XAF1, LAPTM4A, ID2, MT-ND4, PLA2G2A, GREM2, PAG1, FOS, HLA-E, PHLDA1, UBE2K, CD55, DCN, CNN3, PLAU, CYP4B1, PDGFD, GUCY1A1, ETS2, S100A10, CTSB, ABI3BP, ZFAND2A, NFKBIA, FBLN1, MYC, MT2A, IFI27, ITM2A, TMEM176A, ZFAND5, HNRNPU, EIF1, DDR2, C1QTNF3, B2M, PDGFRL, CDC50A, MAMDC2, QSOX1, FMO2, DDX3X, GPX4, PTMA, TMOD3, SERPING1, FN1, CPE, TSC22D3, CD248, SOD3, CCL2, HLA-A, NFKBIZ, DNAJB4, CALR, A2M, POSTN, PSAP, PLAC9, SFRP4, MT1E, APOD, CALD1, EGR1, COL6A3, PTGDS, RGS21, FGF7, PPP1CB, BAG3, SFPQ, ACKR3, EMP1, TMSB4X, COL5A1, ANXA2, UACA, MT1M, GADD45B, CEBPD, NUPR1, GNG11, ATP5F1E, PLOD2, CD34, SPON2, NEXN, GPNMB, LHFPL6, CTSL
Column: 41416_2025_3080_MOESM8_ESM.xlsx-Supplementary_Data_4-Marker_gene_list_all_fibroblast_clusters

Genes (400): RAB31, C7, TUBA1A, S100A11, TPT1, JUNB, UAP1, TIMP1, MT1E, AGT, NR2F1, TSC22D3, FILIP1L, PRELP, CD63, CEBPD, LDHA, CCL2, FBN1, FOSB, S100A6, PPIB, TPM4, CD34, TMEM176B, COL3A1, COL1A2, ITM2A, UBC, GNG11, SFRP2, TIPARP, A2M, CDKN1A, CXCL12, TSC22D1, CDKN1C, PROCR, PPP1R15A, PLPP1, IER3, GREM1, GSTP1, GOLGB1, THY1, MFAP4, SLC38A2, MT-CO1, PDK4, GREM2, CTSL, ANXA2, FGF7, IL6, MYLK, TAGLN, DUSP1, DIO2, COL5A2, CXCL14, ID3, ATF3, CTSC, ETS2, TIMP3, MT-ND4L, RARRES2, FKBP5, USP53, S100A4, MT1A, MT1G, CYP4B1, BAG3, COL6A1, CPE, PFN1, NPC2, SDC2, F2R, GPX4, KLF9, ABI3BP, SPTBN1, SPARC, NNMT, DDX21, NUPR1, PSAP, CD74, SVEP1, COL5A1, HNRNPU, PDGFRA, CTSK, GADD45A, SERPINF1, TMEM176A, MT-CO2, SPARCL1, C1S, GAPDH, THBS1, LGALS1, ZFAND2A, CFH, CAVIN1, ZFP36, ADIRF, SERPINE1, SAMHD1, IGFBP3, MT1X, TUBA1B, COL4A2, PID1, CXCL1, NFKBIZ, CD248, MT-CYB, ADH1B, ZEB1, EMP1, GADD45B, CXCL8, MT-ATP8, LHFPL6, PCOLCE2, S100A10, JUND, CTSB, APOD, SELENOP, MAMDC2, C1R, EDIL3, CD99, DKK3, MMP14, TNFAIP3, KLF4, TTC3, FMO2, EIF4A3, TPM2, RACK1, EGR1, SH3BGRL3, DDX5, MMP2, LAMC1, CCDC80, RHOBTB3, PLA2G2A, COL12A1, PLK2, ITGB1, LAMA2, COL4A1, B2M, CALR, COL6A3, ABCA6, MAFF, PDPN, CPED1, ZFAND5, RND3, HEXIM1, MGP, COL14A1, GUCY1A1, CALU, SOX4, CPXM1, GEM, ADAMTS1, FTL, TCF21, TMSB4X, HIF1A, ID1, GJA1, SFPQ, PAG1, INHBA, LIMA1, RBBP6, GLUL, ARID5B, PDIA6, PTGS2, SCN7A, EFEMP1, HLA-B, TNFAIP6, CILP, PHLDA1, PXDN, UACA, DCN, IFI27, CTHRC1, PIK3R1, MEDAG, MT-ND1, IGFBP4, F3, THBS2, HNRNPA2B1, TXNIP, FOS, CFD, FTH1, PDGFD, STEAP1, YWHAB, COL6A2, ICAM1, HLA-E, SPATS2L, ABCA8, DEPP1, ELOC, SOD3, OMD, LUM, SCARA5, MT-ND3, RHOB, WNT5A, CLU, TCEAL9, CALD1, IGFBP6, RAI14, DNAJB1, CP, C3, CAV1, SELENOM, GPX3, PDGFRL, ITGBL1, FN1, COL1A1, ATP5F1E, FBLN2, MT1M, TM4SF1, OGN, MFAP5, PNRC1, MT-ATP6, ANXA1, ABLIM1, VIM, COL8A1, TMSB10, NUCLEOLIN, KLF6, REXO2, MDK, IGFBP5, DNAJA1, SDCBP, ADD3, RGS2, GALNT15, COXFA4, HLA-A, MYC, MT-ND4, MGST1, C1QTNF3, PABPC1, VCL, CDC50A, SERPINH1, FBLN1, ARPC2, MYL9, TCIM, IRF1, NR4A1, PTMA, ABCA9, SULF1, MYL6, RSPO3, PLIN2, SFRP1, ELN, MT-ND5, NEXN, GSN, LAMA4, HLA-C, PALLD, PLTP, LAPTM4A, NFIA, AKAP12, HGF, LAMB1, VCAN, TGFBI, SKIL, TPM1, QSOX1, FSTL1, PSMA7, BTG2, PLAT, ARL6IP5, TCF12, TMOD3, SERPING1, SAT1, TCF4, ANKRD10, DDX3X, TRPA1, UBB, XAF1, ERRFI1, CDH11, ACSL4, IGFBP7, ANTXR1, CXCL2, PMP22, SEMA3C, GPNMB, DST, PLOD2, SPON2, SERPINE2, DDR2, PTN, DPT, IFITM2, C11orf96, DYNLL1, POSTN, PTGDS, MAPKAP1, SOD2, SOCS3, ATP1A1, RRBP1, CHD1, PPP1CB, SSR4, AOX1, ASPN, TGFBR3, JUN, PLAC9, CCNI, WLS, DNAJB4, MT-ND2, EIF1, CCNL1, BGN, NAMPT, SLPI, NFKBIA, PI16, APOE, CST3, MT2A, IGF1, ID2, NAP1L1, RHOA, AMD1, CNN3, CHRDL1, MT-CO3, RTN4, PFDN5, IL32, PRSS23, SMOC2, ATP6V0E1, EDNRB, PLAU, ACKR3, ITM2B, NID1, IFITM3, STEAP2, PDIA3, CFL1, SFRP4, CD55, REV3L, CALM2
Column: 41416_2025_3080_MOESM8_ESM.xlsx-Supplementary_Data_4-Unnamed_7

Genes (135): TNFSF13B, HGF, FGF2, CD93, COL4A1, APLP2, LCK, RSPO3, PTPRC, IGFBP3, IL6, PECAM1, WNT2B, COL6A2, CCL5, LGALS9, COL28A1, COL8A1, EREG, CD55, WNT2, COL3A1, JAM3, COL15A1, CD47, CD177, COL17A1, CRTAM, KLRB1, OSM, JAM2, CD86, CXCL12, SDC1, CSF3, TNFSF14, COL4A6, THBS1, FN1, ADM, ANGPT1, HLA-G, COL7A1, TNFSF10, CADM1, FTL, CXCL14, TNF, APP, PPIA, PDGFC, CXCL8, IFNG, CDH6, COL16A1, COL6A1, EDN1, COL27A1, COL1A2, PDGFB, CD248, VCAM1, COL5A1, VEGFA, COL5A2, WNT5A, COL11A1, CD44, TGFB1, HLA-E, PDGFD, COL1A1, CD99, CCL2, COL4A5, IGF1, CXCL1, SDC2, DLL1, CDH1, C3, ANXA1, JAG1, CD34, LRPAP1, COL18A1, NRG1, CTSG, TGFB3, THY1, SEMA3C, GAS6, AREG, HBEGF, ICAM1, ANGPT2, COL12A1, LPAR1, PLAUR, VEGFB, COL6A3, GJA1, SEMA4D, FTH1, COL4A2, CD52, PLAU, HLA-F, TENM4, LGALS3, PGF, VEGFD, TNC, SELPLG, PODXL, MPZL1, FBN1, GJC1, RARRES2, THBS2, NCAM1, LAIR1, CD24, ESAM, COL14A1, CXCL16, SELE, KITLG, CSF1, PLA2G2A, CDH5, LTB, SLIT2, LAMC1, SEMA4A
Column: 41416_2025_3080_MOESM8_ESM.xlsx-Supplementary_Data_6-Unnamed_4

Genes (99): TNFRSF1B, NOTCH3, SPN, FRZB, CXCR6, EDNRB, CD28, CCRL2, ADGRL2, ACKR1, CXCR4, SCARA5, MPZL1, SELL, OSMR, FGFR1, ADGRL3, LILRB2, SIGLEC10, GJC1, MRC1, TNFRSF11B, SIRPA, PLXND1, CADM1, MERTK, SORT1, HAVCR2, SFRP1, TYROBP, CSF1R, EDNRA, CD36, ADGRA2, SELE, SELP, LILRB1, NRP1, TNFRSF14, LTBR, ADGRE5, LILRB4, LIFR, TNFRSF13B, F2RL3, GLG1, ROBO2, SFRP4, PTPRC, CDH6, IL6R, ERBB2, PECAM1, TNFRSF1A, TNFRSF10B, PDGFRA, MET, TGFBR3, FPR1, SORL1, ROBO1, CLEC2D, NOTCH4, PLXNB1, VASN, TEK, KDR, TMEM219, PLXNB2, CDH5, LGR4, SFRP2, BSG, RAMP3, TNFRSF17, JAM3, KIT, IFNGR1, GJA1, CD38, ERBB3, PDGFRB, EGFR, CD46, NRP2, KLRC1, FLT1, ADGRE2, PIGR, TNFRSF10D, PILRA, IGF1R, CSF3R, CD74, CTLA4, ESAM, VSIR, P4HB, PLAUR
Column: 41416_2025_3080_MOESM8_ESM.xlsx-Supplementary_Data_6-Unnamed_5

Genes (170): ICAM1, TGFB3, ADM, COL5A2, CD86, CD93, COL1A2, EFNA1, THBS2, CXCL16, COL14A1, IGF1, CDH3, CXCL9, CD96, PPIA, SEMA4D, LPAR1, PDGFC, FTH1, GJA1, CXCL14, CXCL8, COL6A1, WNT2, PDGFD, PLA2G2A, CD274, NRG1, COL12A1, CXCL13, LTB, APLP2, IGF2, TNF, COL5A3, SELE, TNFSF12, CD52, COL6A3, SPN, COL6A2, CCL22, CCL5, IL6, SPP1, FTL, PLAUR, LGALS3, ANXA1, CEACAM6, ANGPT1, CD70, COL1A1, JAG1, HLA-G, CSF3, CD47, JAM3, TNC, TGFB2, CD24, TNFSF14, PI16, CXCL12, ESAM, COL15A1, LGALS9, TGFB1, COL3A1, SELPLG, DLL1, MPZL1, VEGFA, PECAM1, PODXL, CD99, COL16A1, EFNB2, CCL18, COL6A5, CXCL2, RARRES2, COL4A1, SAA1, CD55, CD248, NECTIN2, NTN4, DSC2, LAMA3, TNFSF10, CCL3, CEACAM5, DSG2, CDH1, CRTAM, APOE, COL7A1, LAMC1, JAM2, CD44, CDH6, COL10A1, CDH5, LRPAP1, CCL2, IGFBP3, PTPRC, CHL1, APP, THBS1, CLU, HLA-E, WNT2B, JAG2, THY1, PGF, CD34, COL4A2, CXCL1, CADM1, CD320, WNT5A, CD58, CTSG, CCL19, PDGFB, SEMA4A, ANGPT2, EFNB1, C3, PLAU, CEACAM1, CCL3L1, FBN1, LAIR1, VCAM1, COL4A4, COL18A1, GJC1, CSPG4, BTLA, HLA-F, COL4A5, CXCL10, EDN1, LIF, CD80, ALCAM, TGM2, HEBP1, PDGFA, KITLG, SEMA3F, COL8A1, GAS6, FN1, COL13A1, TNFSF13B, CLEC2B, HBEGF, KLRB1, COL5A1, EREG, SEMA3C, COL17A1, OSM, AREG, CCL11
Column: 41416_2025_3080_MOESM8_ESM.xlsx-Supplementary_Data_6-Unnamed_12

Genes (128): KLRC1, PTPRC, NOTCH2, TGFBR3, TNFRSF10D, SCARA5, CDH3, CD28, TNFRSF14, CEACAM6, CCR1, CCRL2, MERTK, DSG2, MRC1, JAML, CD46, PLXND1, CD38, RAMP3, CCR8, TNFRSF12A, SFRP2, VSIR, TIGIT, ERBB3, CDH5, NTRK2, KIT, LILRB4, CSF3R, P4HB, SELL, EPHA4, SPN, NRP2, PILRA, CXCR4, TEK, C3AR1, TNFRSF17, IGF2R, ACKR1, CCR7, CDH6, FLT1, NRP1, ADGRG1, ADGRE5, NOTCH1, PLXNB2, TYRO3, CTLA4, SFRP1, PLAUR, TNFRSF10B, CD72, PDGFRA, TMEM219, NOTCH3, CHL1, CD27, SFRP4, DPP4, FRZB, SORT1, CD2, PDGFRB, SORL1, ADGRE2, CXCR6, HAVCR2, CMKLR1, KDR, BSG, CADM1, SIGLEC10, EPHB3, IFNGR1, GLG1, EDNRB, CLEC2D, EPHA3, FPR2, PLXNB1, EDNRA, AXL, FPR1, CD36, SELE, DSC3, FPR3, EPHB6, F2RL3, VASN, SELP, IL6R, LIFR, TNFRSF13B, NECTIN1, PIGR, LILRB2, NOTCH4, LTBR, TNFRSF10A, OSMR, JAM3, CD74, EPHB4, EGFR, CEACAM1, CD80, MPZL1, TNFRSF1B, TNFRSF1A, ERBB2, CXCR5, SIRPA, CD6, KLRF1, TNFRSF21, CD8A, GJA1, ESAM, SIGLEC1, TNFRSF13C, GJC1, TYROBP
Column: 41416_2025_3080_MOESM8_ESM.xlsx-Supplementary_Data_6-Unnamed_13

Paper: PMC12405553
